Gene lists read by software from the paper's tables and supplementary files (Rummagene). Names were converted to human gene symbols, whatever the organism studied; row order is not kept.

Genes (7): ERBB4 CD47 ENTPD1 NRG3 COL27A1 NECTIN3 EPHA4
Column: 41380_2023_2017_MOESM4_ESM.xlsx-Sup_data_S2-Unnamed_5
Caption: between microglia and other major cell types. Detailed data are shown in Supplementary Table **S2**  Supplementary Table S2

Genes (7): ERBB4 SIRPA NRG3 NECTIN1 ADORA1 EFNA5 SIRPG
Column: 41380_2023_2017_MOESM4_ESM.xlsx-Sup_data_S2-Unnamed_6
Caption: between microglia and other major cell types. Detailed data are shown in Supplementary Table **S2**  Supplementary Table S2

Paper: PMC10208978
